Paper: PMC7808872
Gene lists read by software from the paper's tables and supplementary files (Rummagene). Names were converted to human gene symbols, whatever the organism studied; row order is not kept.

Column: gi-2020-18-4-e38.nxml--Gene
Caption: not in a Japanese family [30]. Overall, the results were inconsistent and sometimes contradictory. **Table 6**  Summary of SNP association findings between clock genes and chronotypeCLOCKARNTLARNTL2PER1PER2PER3TIMELESSNR1D1MTNR1BGNB3
Genes (10): BMAL1 BMAL2 CLOCK GNB3 MTNR1B NR1D1 PER1 PER2 PER3 TIMELESS

Column: gi-2020-18-4-e38.nxml--Unnamed_0
Genes (7): BHLHE40 CLOCK CSNK1E NR1D1 PER2 PER3 TIMELESS
